Paper: PMC10621206
Source: Rummagene, which extracts columns of genes from supplementary tables. Genes are given as human symbols even where the study used another organism, and not in the table's order.

Column: 12967_2023_Article_4588.nxml--Gene
Caption: after reviewing available publications in PubMed and other data sources such as OpenTargets (Table **8**)  Known associations of genes identified in either one or both of the cohorts of long COVID patients with acute COVID-19ADIPOQAPCDD1ETS1GPC6GUCY1A2MARCH8SOX5TENM3TLR4
Genes (9): MARCHF8, ADIPOQ, ETS1, APCDD1, TENM3, SOX5, GUCY1A2, TLR4, GPC6

Column: 12967_2023_4588_MOESM2_ESM.xlsx-Standard_cohort-Mapped_Gene_s
Caption: critical SNPs identified in the validated disease signatures to the human reference genome (GRCh38) [**2**]  Additional file 2. Critical SNPs found in Long COVID study
Genes (21): PDZD2, ZNF577, SUCLA2, ZNF746, KIF3C, CCDC85C, USP30, TBC1D22A, EYA1, NWD2, SPATA17, ANO4, CAMTA1, DPP6, TSPAN13, SSU72, MAML2, TRIM9, WBP4, ABCC5, ST8SIA1

Column: 12967_2023_4588_MOESM5_ESM.docx-3-Gene
Caption: breathlessness, fatigue, degree of muscle pain and change in mental health (see Additional file **5**)  Additional file 5. Supplementary Material section
Genes (9): CDON, INSR, AKAP1, GPC5, ATP9A, SLC15A4, CLOCK, USP6NL, PHACTR2

Column: 12967_2023_4588_MOESM5_ESM.docx-9-Gene
Caption: breathlessness, fatigue, degree of muscle pain and change in mental health (see Additional file **5**)  Additional file 5. Supplementary Material section
Genes (14): SPON1, PPP1R16B, ABCA9, KLF12, SPPL3, SNX9, DRG1, JAKMIP2, TCF4, ETS1, RAB31, TENM3, RRAS2, LYRM2

Column: 12967_2023_4588_MOESM5_ESM.docx-10-Gene
Caption: breathlessness, fatigue, degree of muscle pain and change in mental health (see Additional file **5**)  Additional file 5. Supplementary Material section
Genes (42): ACOT12, GUCY1A2, LARGE1, TNS1, PLXNA2, SORCS2, CETP, RRAS2, SPON1, PDE6C, ADIPOQ, CDK14, TCF4, GPC6, PDE4D, MYO3B, NLGN1, CLCN6, APCDD1, PRODH, RAB31, SLC12A1, ETS1, DRG1, TLR4, SPPL3, RRBP1, HPN, WWOX, PCSK2, PPP1R16B, SGCG, TNIK, MAPK9, SYN3, CNTN4, PTPRD, SNX9, ADGRA3, SOX5, POR, DSCAML1

Column: 12967_2023_4588_MOESM5_ESM.docx-11-Gene
Caption: breathlessness, fatigue, degree of muscle pain and change in mental health (see Additional file **5**)  Additional file 5. Supplementary Material section
Genes (11): ZMIZ1, PDE6C, EIF4ENIF1, ETS1, ADIPOQ, NLGN1, SGCG, PITPNC1, NOL4, RAB31, TNS1
